Source: Rummagene, which extracts columns of genes from supplementary tables. Genes are given as human symbols even where the study used another organism, and not in the table's order.

Genes (1915): AAGAB AASDH AASDHPPT AASS ABCE1 ABHD13 ABHD17B ABHD18 ABITRAM ABLIM1 ABRACL ABRAXAS1 ABT1 ACAA2 ACADM ACAT2 ACER2 ACOT13 ACP1 ACTL6B ADAM22 ADAMTS19 ADAT2 ADGRA3 ADH5 ADIPOR2 ADO ADPRM ADSL ADSS2 AFG1L AFTPH AGBL4 AGPAT4 AGPAT5 AGTPBP1 AHCTF1 AIDA AIM2 AK8 AKAP19 AKIRIN1 AKR1C1 ALDH3A2 ALDH5A1 ALG10 ALG10B ALG13 ALG6 ALG8 AMACR AMD1 AMER1 AMMECR1 AMN1 AMPH ANAPC13 ANAPC4 ANAPC7 ANGEL2 ANKEF1 ANKRD10 ANKRD36B ANKRD46 ANO5 ANOS1 ANXA3 AP5M1 APAF1 APEX1 API5 AQR ARG2 ARHGAP11B ARHGAP19 ARHGAP28 ARHGAP44 ARHGAP5 ARK2C ARL17B ARL5B ARL6IP6 ARMC1 ARMC2 ARMC8 ARMCX1 ARMCX5-GPRASP2 ARSG ASAH2 ASAH2B ASF1A ASNS ASNSD1 ASPHD2 ASPM ASTE1 ASTN1 ASXL3 ATAD5 ATE1 ATF2 ATG4C ATL2 ATM ATOSA ATP2C1 ATP5F1B ATP5MC2 ATP5MC3 ATP5MJ ATP5PB ATP5PO ATPAF1 ATPSCKMT ATR ATRIP ATXN7L3B B3GALT9 B4GALNT2 B4GALT6 BBS10 BBS12 BBS4 BBS7 BCAS2 BCCIP BCL7A BEX2 BEX5 BHMT BLM BLOC1S5 BLTP1 BLZF1 BMAL2 BMP4 BOD1 BOLA2-SMG1P6 BORA BRAF BRIP1 BRIX1 BRWD1 BTBD7 BTBD8 BTG3 BTRC BUB1 C11orf71 C14orf132 C17orf75 C18orf21 C18orf54 C1orf56 C1orf74 C20orf96 C4orf46 C5 C5orf22 C6orf118 C6orf163 C6orf52 C9orf40 CA8 CACNA1E CACNA2D1 CACYBP CADM2 CADPS CALML4 CAMK4 CAMKMT CAMKV CAND1 CAPN6 CAPZA1 CASD1 CASP3 CAVIN4 CBR4 CBX3 CBX5 CCDC112 CCDC121 CCDC138 CCDC14 CCDC15 CCDC152 CCDC18 CCDC181 CCDC198 CCDC66 CCDC90B CCNA1 CCNA2 CCNB1 CCNB1IP1 CCNE1 CCNG2 CCNH CCNJ CCNT1 CCNT2 CCP110 CCSER1 CCT2 CCT3 CCT4 CCT5 CCT6A CCT8 CD200 CD24 CD2AP CDC123 CDC14B CDC16 CDC25C CDC26 CDC40 CDC5L CDC7 CDCA8 CDH18 CDH2 CDK13 CDK5R1 CDK5RAP1 CDK8 CDKAL1 CDKL2 CDO1 CDON CDS2 CEBPG CELF6 CENPE CENPH CENPL CENPQ CENPS CENPU CENPVL3 CENPW CEP126 CEP15 CEP290 CEP295 CEP43 CEP44 CEP55 CEP57 CEP57L1 CEP63 CEP70 CEP78 CEP83 CEPT1 CERS6 CES1 CETN3 CFAP20DC CFAP221 CFAP276 CFAP61 CFAP68 CFAP91 CHAMP1 CHCHD3 CHD1 CHEK1 CHN1 CHN2 CHORDC1 CHRDL1 CHRNA5 CHRNA7 CIAO2A CIMAP3 CISD2 CITED2 CKAP2 CLASP2 CLCN5 CLDN12 CLDND1 CLGN CLHC1 CLK2 CLNS1A CLUL1 CLVS1 CLVS2 CLYBL CMAS CMC1 CMPK2 CMSS1 CMTR2 CNBP CNKSR2 CNN3 CNOT1 CNOT7 CNOT9 CNRIP1 CNTLN CNTNAP2 COA1 COBLL1 COCH COP1 COPS3 COPS4 COPS5 COX17 COX20 COX7A2L COX7C COXFA4 CPE CPEB4 CPLANE1 CPS1 CPSF3 CPVL CPXM2 CREG1 CSE1L CSMD3 CSRNP3 CTNNA2 CTNNAL1 CTPS2 CUL2 CWC22 CWF19L2 CXADR CYB5B CYB5R4 CYCS CYFIP1 CYP2C8 CYP2U1 CYP51A1 CYRIB CYYR1 DAAM1 DACH1 DACH2 DARS2 DBF4 DBT DCAF1 DCAF12 DCAF13 DCDC1 DCLK1 DCLRE1A DCP2 DCPH1 DCUN1D4 DCX DDC DDI2 DDX20 DDX21 DDX52 DENND1B DENND6A DENR DEPDC1 DEPDC1B DERL2 DESI2 DGKH DGUOK DHFR DHX15 DHX29 DHX36 DHX9 DIABLO DIAPH3 DICER1 DLAT DLD DLG3 DLGAP5 DMKN DMRTA1 DMXL2 DNAAF11 DNAAF2 DNAAF3 DNAH14 DNAH6 DNAH7 DNAJA1 DNAJB14 DNAJB9 DNAJC10 DNAJC15 DNAJC19 DNAJC2 DNAJC6 DNAL1 DOCK11 DOCK3 DOP1A DPH3 DPH5 DPP6 DRC11 DRC8 DSC2 DSCC1 DSG2 DTD1 DTWD1 DUS4L-BCAP29 DUSP11 DUSP12 DUSP16 DUSP19 DYDC2 DYNC1LI1 DYNC2H1 DYNLL1 DYNLT2B DYRK3 DZIP3 E2F3 E2F5 EAF1 EAPP EBAG9 EBF2 EBF3 ECI2 EDRF1 EED EEF1A1 EEF1AKMT1 EEF1B2 EEF1E1 EFCAB12 EFCAB13 EFCAB6 EFCAB7 EFEMP1 EFHC1 EFNA5 EFNB3 EGLN1 EI24 EID2 EIF1AX EIF2AK3 EIF2S2 EIF2S3 EIF4E3 EIF4EBP2 ELAPOR2 ELAVL2 ELAVL4 ELMOD2 ELOC ELOVL4 ELOVL6 ELP1 ELP2 ELP4 EML5 EMX2 ENOX2 ENPP2 ENTPD7 ENY2 EOMES EPB41 EPB41L4A EPB41L5 EPC1 EPHA4 EPHA6 EPHA7 EPRS1 ERBB4 ERC2 ERCC6L ERCC6L2 ERCC8 ERG28 ERGIC2 ERI1 ERI2 ERLIN1 ERV3-1 ESD ETAA1 ETF1 EXO1 EXOC6B EXOSC8 EXOSC9 EXTL2 EYA3 EYA4 EZH2 FADS1 FAF1 FAM111B FAM117B FAM135B FAM13A FAM13B FAM149B1 FAM217B FAM221A FAM222B FAM229B FAM81A FAN1 FANCC FANCF FANCI FANCL FANCM FANK1 FARSB FASTKD1 FASTKD2 FAT4 FAXC FBXO16 FBXO28 FBXO3 FBXO38 FBXO45 FBXO7 FCF1 FDFT1 FDPS FDX1 FEM1C FEZF2 FGD6 FGF13 FGF17 FGF9 FH FIGNL1 FIRRM FKBP3 FKBP5 FNDC3A FNIP2 FNTA FOXG1 FRZB FSD1L FSTL5 FXN FZD4 GALNT13 GALP GANC GAREM1 GART GATAD1 GBE1 GCC2 GCNT2 GDA GDI2 GEMIN2 GEN1 GFM2 GGCT GHITM GIN1 GK GKAP1 GLI3 GLMN GLO1 GLRX3 GLUD2 GMNN GMPS GNAI3 GNAL GNG11 GNL3 GNPAT GNPNAT1 GPAM GPATCH2 GPBP1 GPCPD1 GPD2 GPHRA GPN1 GPR153 GPR180 GPR19 GPR27 GPR34 GPR63 GPR85 GRK3 GSTCD GSTM3 GTF2A1 GTF2F2 GTF2H2 GTF2H2C_2 GTPBP8 GUCY1B1 GUF1 GULP1 GXYLT1 H1-1 H1-6 H2AC14 H2AZ1 H2BC26 H2BC5 H2BW2 H3-3A H4C11 H4C2 H4C3 H4C4 H4C5 H4C6 H4C8 H4C9 HACD1 HACD3 HACE1 HADHB HAPSTR1 HARBI1 HAT1 HAUS1 HDAC2 HEATR1 HEATR5A HEATR5B HECTD2 HEMK2 HENMT1 HES5 HEYL HIBCH HINT3 HIVEP1 HJURP HLA-DQA1 HMGA2 HMGB2 HMGCR HMGCS1 HMGN3 HMMR HNRNPA1L3 HOMER1 HOOK1 HPCAL4 HPF1 HPRT1 HSBP1 HSD17B12 HSD17B7 HSDL1 HSPA12A HSPA13 HSPA4L HSPA8 HSPA9 HSPE1 HSPH1 HUNK HUS1 HYDIN IARS1 IARS2 ICE2 IDI1 IFNAR1 IFRD1 IFT22 IFT52 IFT56 IFT70A IFT88 IFTAP IGF2BP3 IKBIP IKZF2 IL17RB IL17RD IL1R1 ILDR2 ILF2 IMPA2 INA INIP INPP5F INSIG2 INSM2 INTS13 INTS2 INTS6L INTS7 INTS8 INTU IPO11 IPO5 IQCB1 IQCH IQCK ISCA2 ISOC1 ITGAE ITGB3BP IVNS1ABP JAGN1 JAM2 JKAMP JMY JRKL KANSL2 KATNAL1 KBTBD11 KBTBD7 KCNC1 KCNE5 KCNH7 KCNH8 KCNJ16 KCNK1 KCNK10 KCNRG KCTD1 KCTD20 KDM1A KDM4D KDM6A KDM7A KHDC1 KHDRBS2 KIAA0408 KIAA0586 KIAA1191 KIAA1586 KIF11 KIF14 KIF18A KIF21A KIF23 KIF24 KIF3A KIF9 KIT KITLG KLHL14 KLHL23 KLHL28 KLHL8 KLRG1 KMT2E KNL1 KNTC1 KPNA2 KPNA3 KPNA4 KRABD4 KRABD5 KYAT3 LACTB2 LANCL1 LANCL2 LARP4 LARP7 LARS1 LATS1 LBR LCA5 LCLAT1 LCOR LCORL LGALSL LGI1 LGR5 LHX2 LHX9 LIG4 LIN28B LIN52 LIN9 LIX1 LMBRD2 LMLN LMO2 LNX2 LPAR4 LPCAT2 LRCH2 LRP11 LRP2 LRPPRC LRRC1 LRRC34 LRRC40 LRRC49 LRRC8B LRRC8C LRRC8D LRRC9 LRRCC1 LRRFIP2 LRRIQ1 LSM11 LSM12 LSM14A LSM3 LSM5 LSM6 LTA4H LTV1 LXN LYRM9 LYSET LYSMD3 LZIC MAB21L2 MACROD2 MAGEL2 MAGI3 MAGOH MAGOHB MAL2 MALSU1 MAN2A1 MANSC1 MAP2 MAP3K7 MAP6 MAP9 MAPDA MAPK10 MAPK6 MAPRE1 MAPRE3 MARCHF1 MARCHF5 MARCHF6 MAT2A MAT2B MATCAP2 MATN3 MBD5 MBNL3 MBTD1 MBTPS2 MCCC2 MCM6 MCM8 MCMBP MCTS1 MCUB MDH1B ME2 MEAF6 MED14 MED23 MED6 MED7 MEST METAP1 METTL15 METTL17 METTL18 METTL24 METTL25 METTL2A METTL5 MEX3C MFF MFNG MFSD6 MGA MGST1 MGST2 MIB1 MICOS10 MINPP1 MIOS MIS12 MIS18A MIX23 MKRN3 MLLT11 MMADHC MMGT1 MMRN1 MMS22L MND1 MOB1B MOB3B MON2 MPHOSPH6 MPHOSPH9 MRE11 MRPL1 MRPL10 MRPL13 MRPL22 MRPL3 MRPL39 MRPL42 MRPL44 MRPL45 MRPL47 MRPL48 MRPL50 MRPL51 MRPS15 MRPS21 MRPS22 MRPS28 MRPS30 MRPS31 MRPS6 MRPS7 MRPS9 MRRF MSANTD2 MSANTD3-TMEFF1 MSH2 MSH3 MSL3B MSMO1 MTBP MTERF3 MTF2 MTHFD2 MTHFD2L MTIF2 MTMR2 MTMR7 MTNAP1 MTPAP MTR MTRF1L MTUS2 MTX2 MTX3 MUC12 MXD1 MYCBP MYO16 MYO5C MYO6 MYO9A N4BP1 N4BP2 NAA15 NAA35 NAA50 NAB1 NAE1 NAF1 NANOS1 NAP1L5 NARS2 NAV3 NBAS NBDY NBEA NBPF1 NCALD NCAPG NCBP1 NCBP2 NCK1 NCR3LG1 NDC1 NDNF NDST4 NDUFA12 NDUFAB1 NDUFAF5 NDUFB3 NDUFB5 NDUFC1 NDUFS1 NEBL NEIL3 NEK1 NELL1 NELL2 NEMF NETO2 NEUROD1 NEUROD4 NF1 NFATC3 NFXL1 NFYA NFYC NGLY1 NHEJ1 NHLH1 NHLH2 NHLRC2 NHLRC3 NHP2 NIFK NIPSNAP1 NIPSNAP3A NKAIN1 NKRF NKTR NLN NME5 NMU NNAT NOL11 NOL8 NOP58 NPEPPS NPIPA5 NPM1 NPM2 NPRL2 NRAS NRG3 NRIP1 NRN1 NSD1 NSDHL NSG1 NSMCE2 NSMCE4A NSUN6 NT5C2 NT5C3A NT5C3B NTPCR NUDCD1 NUDCD2 NUDT11 NUDT15 NUDT21 NUDT6 NUF2 NUFIP1 NUP107 NUP153 NUP155 NUP160 NUP205 NUP37 NUP62CL NXT2 OARD1 OBI1 ODAD2 ODC1 OFD1 OGA OIP5 OLA1 OLIG3 OR4F17 ORC1 ORC3 ORC4 ORC5 OSBPL11 OSCP1 OSGEPL1 OSTC OTUD3 OTUD4 OTUD6B OTX1 OTX2 OXNAD1 P2RY1 P4HA1 PABIR2 PAICS PAIP2B PAK5 PALB2 PANK1 PANX1 PAPOLA PAPOLG PAQR3 PARD6B PARG PARL PARM1 PARN PARP11 PARP16 PARPBP PATJ PAX5 PAX6 PAX8 PAXIP1 PCDHB13 PCF11 PCGF5 PCM1 PCMT1 PCMTD2 PCNP PCNX4 PCP4 PCSK2 PDCD2 PDCD5 PDE10A PDE1A PDE3A PDE3B PDE7A PDS5A PDZD8 PEBP1 PELI1 PERP PEX1 PEX13 PFDN6 PGAP4 PGRMC1 PGRMC2 PHACTR2 PHACTR3 PHF10 PHF3 PHIP PHKA1 PHTF1 PHYHIPL PI4K2B PIERCE1 PIGF PIGK PIGM PIGU PIH1D2 PIK3R1 PIK3R3 PJA1 PKP2 PKP4 PLAA PLAAT1 PLAGL2 PLCL2 PLCXD2 PLEKHA1 PLEKHA3 PLEKHA8 PLGLB1 PLGRKT PLK4 PLP1 PLPBP PLPP5 PLXDC2 PMS1 PNISR PNPLA4 POGLUT1 POGLUT2 POLB POLD3 POLR2D POLR2G POLR2I POLR2K POLR3B POMP POP5 POU2F1 PPA1 PPAT PPIA PPID PPIH PPIL1 PPIP5K2 PPM1E PPOX PPP1R14C PPP1R15B PPP1R17 PPP1R3D PPP1R9A PPP2CB PPP2R1B PPP2R5E PRDM5 PRDX1 PRELID3B PREPL PRIM2 PRKAA2 PRKAB2 PRKACB PRKCI PRMT1 PRMT3 PRMT9 PROSER1 PRPF39 PRR4 PRSS35 PRTG PRUNE2 PSAT1 PSD3 PSMA1 PSMA2 PSMA3 PSMA4 PSMA6 PSMB1 PSMC6 PSMD1 PSMD12 PSMD14 PSMD7 PSMG1 PTBP2 PTBP3 PTCD2 PTCD3 PTGER3 PTGES3 PTGR1 PTH2R PTP4A1 PTP4A2 PTPN1 PTPN12 PTPN13 PTPRH PTPRO PTS PTX3 PUM3 PURB PUS7L PVRIG PYGO1 QRSL1 QSER1 R3HCC1L RAB11FIP2 RAB28 RAB33A RAB38 RAB39A RAB3A RAB3B RAB3C RAB3GAP2 RAB3IP RAB40A RAB9B RAD23B RAD50 RAD51AP1 RAD51C RALGPS2 RALYL RAMAC RAN RANBP2 RAP2A RARS1 RASA2 RASGRP1 RBBP8 RBFOX2 RBKS RBM11 RBM22 RBM27 RBM41 RBM45 RBM7 RBMS1 RBMX RBP1 RBX1 RC3H1 RCAN1 RCAN2 RCBTB2 RCN1 RCN2 RDM1 REEP1 RELCH RELN REPS1 RESF1 RFC3 RFC4 RFC5 RFT1 RFX3 RGPD6 RHBDD1 RHOU RIC3 RIC8B RIDA RIF1 RIMS1 RIMS3 RIOK1 RLF RLIM RMI1 RMND1 RNF150 RNF169 RNF175 RNF2 RNF43 RO60 RORB RPA2 RPE RPF1 RPF2 RPGR RPL10A RPL21 RPL22L1 RPL23 RPL24 RPL27 RPL30 RPL31 RPL35A RPL36A RPL41 RPL5 RPL9 RPP30 RPRD1A RPRD1B RPS12 RPS13 RPS18 RPS20 RPS21 RPS23 RPS29 RPS3A RPS5 RPS6KA3 RPS6KA6 RRAS2 RRM1 RSBN1 RSL24D1 RSPH3 RSPH4A RSPO3 RTCA RTKN2 RTL3 RUVBL1 RWDD3 S1PR1 SACM1L SALL2 SAMD15 SAMTOR SASS6 SAV1 SAXO4 SAYSD1 SBNO1 SC5D SCAPER SCCPDH SCD SCG2 SCG3 SCGN SCML2 SDHAF3 SEC24A SEC24B SEC61B SECISBP2 SEH1L SELENOI SELENOK SEMA3F SENP1 SENP5 SENP6 SEPSECS SEPTIN10 SERF1A SERP2 SERPINA5 SETDB2 SETMAR SEZ6L SF3B4 SFT2D1 SGO1 SGO2 SGPP2 SH3BGRL2 SH3GL2 SHPRH SIMC1 SINHCAF SIRAL1 SIX3 SKP2 SLC12A2 SLC16A9 SLC17A6 SLC1A1 SLC1A6 SLC25A12 SLC25A13 SLC25A14 SLC25A24 SLC25A33 SLC25A4 SLC29A1 SLC2A13 SLC30A6 SLC35A3 SLC35G1 SLC38A1 SLC39A6 SLC39A9 SLC44A3 SLC44A5 SLC45A4 SLC46A1 SLC4A7 SLC6A15 SLC71A1 SLC7A3 SLC8A1 SLCO1A2 SLFN13 SLIRP SLIT2 SMAD4 SMAP1 SMARCA5 SMARCAD1 SMARCC1 SMC3 SMG7 SMIM10 SMIM15 SMIM20 SMIM8 SMKR1 SMOC1 SMS SMYD3 SNAP91 SNAPC3 SNAPIN SNRK SNRNP40 SNRNP48 SNRPA SNRPA1 SNRPB2 SNRPD2 SNRPE SNRPF SNRPG SNX10 SOCS4 SOS1 SOS2 SOX3 SP3 SP8 SPART SPAST SPATA17 SPDL1 SPINK9 SPOPL SPTLC3 SQLE SRFBP1 SRP9 SRPK1 SRRM4 SRSF1 SRSF12 SRSF7 SRSF8 SS18 SS18L2 SSB SSBP1 SSR3 SSX2IP ST18 ST6GALNAC3 ST7 ST8SIA3 STAC STAG1 STAMBP STARD3NL STARD4 STK26 STK38 STK39 STK4 STMN2 STMP1 STOX2 STPG1 STRADB STRBP STXBP5L STXBP6 STYX SUGT1 SULT1B1 SUMO2 SUPT3H SVBP SYDE2 SYNGR3 SYNRG SYT14 SYT16 SYT5 SYT9 TADA1 TAF12 TAF13 TAF1A TAF1D TAF5 TAF9B TAGLN3 TAMM41 TARBP1 TASOR TATDN1 TBC1D31 TBC1D7 TBCEL TBCK TBL1XR1 TBP TBPL1 TBR1 TCAIM TCEAL7 TCF4 TDRD3 TDRKH TEK TENT2 TENT4B TERF1 TESMIN TEX10 TEX30 TEX9 TFAM TFB2M TFDP2 TGDS TGFBR3 THAP10 THAP6 THNSL1 THOC1 THUMPD3 THYN1 TIGD2 TIMM10B TIMM8A TJP1 TMCC3 TMED7 TMED7-TICAM2 TMED8 TMEFF1 TMEM116 TMEM135 TMEM14A TMEM14C TMEM167A TMEM168 TMEM169 TMEM170A TMEM177 TMEM178A TMEM209 TMEM212 TMEM216 TMEM237 TMEM242 TMEM245 TMEM254 TMEM255A TMEM258 TMEM260 TMEM33 TMEM35A TMEM41B TMEM70 TMEM74 TMEM97 TMPO TMSB15A TMSB15B TMTC1 TMX2 TNNI3 TNNT1 TNPO1 TNRC6C TOM1L1 TOMM5 TOMM6 TOMM70 TOP2A TOP2B TPBG TPD52 TPP2 TPR TRA2A TRA2B TRAPPC2 TRH TRIAP1 TRIM24 TRIM33 TRIM36 TRIM59 TRIM61 TRIM71 TRIP11 TRIP13 TRMT11 TRMT13 TRNT1 TSEN15 TSEN34 TSLIG3B TSPAN13 TSPAN15 TSPAN6 TSPYL4 TSTD2 TTC21B TTC39C TTC4 TTI1 TTK TUBB TUBE1 TUNAR TUT4 TXLNG TXN TXNL1 TYW5 U2AF1 U2SURP UBA2 UBE2D3 UBE2E3 UBE2N UBE2QL1 UBE2T UBE2V2 UBQLN1 UBQLN2 UBR3 UBTD2 UCHL3 UCK2 UGCG UGDH UHRF2 UNC13C UPF2 UQCRC2 UQCRFS1 UQCRH USF3 USP1 USP12 USP14 USP25 USP37 USP38 USP44 USP51 USP54 USP8 USP9X UTP11 UTP15 UTP20 UTP23 UTP6 VBP1 VDAC1 VDAC3 VEPH1 VEZT VIRMA VKORC1L1 VMA21 VPS13A VPS13C VPS35 VPS50 VRK2 VTA1 VWA8 WAPL WASF1 WASF3 WBP4 WDHD1 WDR17 WDR33 WDR35 WDR36 WDR43 WDR48 WDR5B WDR70 WDR72 WDR75 WDR89 WEE1 WNK3 WRN WTAP XPO4 XPO7 XPOT XRCC2 XRCC4 XRCC5 XRCC6 XTBD1 YARS2 YOD1 YPEL1 YPEL2 YRDC YWHAE ZBBX ZBED8L ZBTB10 ZBTB26 ZBTB33 ZBTB34 ZBTB35 ZBTB39 ZBTB41 ZBTB43 ZBTB44 ZBTB5 ZC2HC1A ZC2HC1C ZC3H12B ZC3H15 ZC3H8 ZCCHC12 ZCCHC17 ZCCHC7 ZCCHC9 ZDBF2 ZDHHC13 ZDHHC20 ZDHHC21 ZDHHC6 ZFAND1 ZFHX4 ZFP3 ZFP62 ZFP69B ZFP82 ZFR ZHX1 ZIC1 ZIC2 ZIC3 ZIC4 ZIC5 ZKSCAN7 ZMAT1 ZMYM2 ZMYM6 ZNF100 ZNF107 ZNF114 ZNF117 ZNF124 ZNF132 ZNF138 ZNF146 ZNF148 ZNF182 ZNF195 ZNF197 ZNF207 ZNF215 ZNF23 ZNF232 ZNF260 ZNF273 ZNF280C ZNF292 ZNF300 ZNF334 ZNF33A ZNF33B ZNF37A ZNF385B ZNF391 ZNF415 ZNF429 ZNF43 ZNF443 ZNF451 ZNF480 ZNF484 ZNF485 ZNF493 ZNF501 ZNF507 ZNF514 ZNF518A ZNF519 ZNF551 ZNF559 ZNF564 ZNF569 ZNF600 ZNF607 ZNF608 ZNF610 ZNF620 ZNF664 ZNF675 ZNF678 ZNF680 ZNF681 ZNF708 ZNF718 ZNF730 ZNF732 ZNF736 ZNF737 ZNF770 ZNF780B ZNF800 ZNF804A ZNF836 ZNF84 ZNF852 ZNF883 ZNF891 ZNF91 ZNF92 ZNG1B ZNHIT3 ZNRF2 ZRANB2 ZRANB3 ZSCAN12 ZSCAN23 ZSCAN30 ZSCAN9 ZSWIM5 ZUP1 ZYG11B
Column: 13578_2025_1443_MOESM10_ESM.xlsx-KO-NSCs-Unnamed_1

Paper: PMC12239503 (part 5 of 5)
